Paper: PMC9414287
Gene lists read by software from the paper's tables and supplementary files (Rummagene). Names were converted to human gene symbols, whatever the organism studied; row order is not kept.

Column: cd-21-0094_table_s3_suppst3.xlsx-Table_S3-Gene
Caption: Click here for additional data file
Genes (192): FLT1, ALK, MAPK1, TSC1, MYC, AKT1, MET, NRG2, CDK2, AXL, PDGFRB, CDK4, AKT2, CCNE2, FGFR3, NOTCH1, EPHA2, PDGFB, PLK1, AURKB, CCNE1, RAF1, CDK6, XPO1, FYN, MRAS, KRAS, JAK3, HSP90B1, TSC2, MAPK14, CDKN2D, DOT1L, HDAC5, PTK2, CDK9, DNMT1, PTCH1, KDR, DDR2, HDAC11, PIK3CB, GLI3, TGFB3, CD274, NRG1, HDAC6, FGF1, RHEB, DNMT3A, AKT3, NOTCH3, CHEK2, HCK, PTPN11, FGF4, VEGFB, GUCY2C, MTOR, IGFBP2, MERTK, MCL1, CD79B, ROS1, ABL1, EPHA4, SYK, CTLA4, ERBB4, MAP3K1, SOS2, EZH2, HDAC2, CXCR4, MYCL, CBL, ABL2, CD38, AR, HDAC1, MAP2K2, DLL1, IGF2, CCND3, ATM, VEGFC, DDR1, BRD3, BCL2, TEK, MST1R, IRS2, SMARCA4, PIK3CD, HDAC9, SUFU, MAX, HDAC7, DNMT3B, NTRK2, FLT3, PDCD1, HGF, PRKCH, BRAF, GLI2, ACVR2A, JAK1, CD19, LYN, HDAC3, CCND2, PRKCD, KIT, MYCN, IDO1, DAPK1, PDGFRA, CDK7, PIK3R1, PTPRD, SHH, PTEN, FGFR1, CD22, NOTCH2, PDGFD, CCND1, MDM2, BRD4, BLK, RARA, STAT3, SMARCB1, WEE1, MAPK3, TERT, IGF1R, CDK1, TNFRSF10A, ESRRA, GAK, TP53, ARID1A, SMO, TGFB1, GLI1, CDKN2A, NTRK3, INSR, AURKC, ESR1, PRKCB, JAK2, MST1, AURKA, CD52, ERBB3, FGFR4, NRAS, PRKCQ, TNFSF11, CRKL, FLT4, EPCAM, RASGRP3, TYRO3, FGF2, PIK3CA, HDAC4, ERBB2, KDM1A, EPHA3, NTRK1, NOTCH4, BTK, FGF3, SOS1, NF1, PRKCA, PDGFA, HRAS, LCK, RPTOR, EGFR, MAP2K1, TGFB2, CDKN2C, VEGFA, FGFR2, RET, SRC

Column: cd-21-0094_table_s3_suppst3.xlsx-Table_S3-Fusion_5_gene
Caption: Click here for additional data file
Genes (32): PEMT, SS18, EBF1, AFF1, DOK6, MTAP, PTPRZ1, ETV6, GKAP1, KIT, TCF3, TPR, NOTCH1, DGKI, INPP5D, KMT2A, CHD2, BRD4, PPP1CB, PRKAR2A, SQSTM1, KIRREL1, EWSR1, PAX3, EML4, VIM, TPM3, CAPZA2, FGFR3, MYH10, BABAM2, LMNA

Column: cd-21-0094_table_s3_suppst3.xlsx-Table_S3-Fusion_3_gene
Caption: Click here for additional data file
Genes (24): AFDN, MLLT3, ALK, TACC3, NTRK3, NUTM1, RET, FLI1, PDGFRB, ABL1, NTRK1, MTOR, PBX1, ROS1, PDGFRA, MET, SSX1, IKZF2, TTC1, NTRK2, MLLT10, KMT2A, FOXO1, RAF1

Column: cd-21-0094_table_s5_suppst5.xlsx-Table_S5a_All_targeted_drugs-Gene
Caption: Click here for additional data file
Genes (60): CDK4, HDAC2, PDGFRA, CCND1, PDGFRB, NTRK2, ATM, VEGFB, FGFR2, PIK3CD, MAP2K1, ABL2, FGFR3, FGF4, KDR, NF1, MTOR, DDR1, CD274, FGFR4, CDKN2C, KRAS, CDKN2A, HGF, EGFR, AXL, MYCN, PTEN, SRC, FLT3, VEGFA, NRAS, EPHA3, CDK6, PIK3CA, MRAS, SMARCB1, AKT1, HDAC9, HRAS, PDGFB, BRAF, PIK3CB, MET, KIT, GLI2, DDR2, PDGFD, RET, PTCH1, ERBB2, EPHA2, ABL1, JAK2, IGF1R, FGFR1, ALK, PIK3R1, CD19, MAP2K2

Column: cd-21-0094_table_s5_suppst5.xlsx-Table_S5a_All_targeted_drugs-Fusion_5_gene_symbol
Caption: Click here for additional data file
Genes (13): PTPRZ1, INPP5D, KIT, TPR, ETV6, DOK6, CAPZA2, MYH10, TPM3, SQSTM1, LMNA, DGKI, EML4

Column: cd-21-0094_table_s5_suppst5.xlsx-Table_S5a_All_targeted_drugs-Fusion_3_gene_symbol
Caption: Click here for additional data file
Genes (8): NTRK3, ABL1, ALK, RET, MET, NTRK1, ROS1, PDGFRA

Column: cd-21-0094_table_s5_suppst5.xlsx-Table_S5b_NTRK_fusions-Unnamed_7
Caption: Click here for additional data file
Genes (8): GKAP1, TPR, KIRREL1, ETV6, LMNA, TPM3, EML4, SQSTM1

Column: cd-21-0094_table_s4_suppst4.xlsx-Table_S4-Gene; cd-21-0094_table_s4_suppst4.xlsx-Table_S4-Gene_1
Caption: Click here for additional data file
Genes (67): CD274, PRKCB, MTOR, PIK3R1, NF1, PIK3CA, CDK9, HDAC2, NOTCH2, CDK4, FGFR1, VEGFB, ALK, HDAC5, PDGFRB, CCND1, DOT1L, ERBB2, RAF1, ERBB4, MYCN, MAP2K2, PIK3CB, KRAS, NRAS, WEE1, IGF1R, SRC, MDM2, AKT3, AURKA, HDAC11, TSC2, NRG1, ARID1A, HDAC9, CTLA4, ERBB3, MYC, CDKN2A, CD38, SMARCA4, EPHA2, ABL1, BCL2, FGFR4, FGF3, CCNE2, KIT, PDGFA, INSR, FGF1, RET, FLT1, BRAF, TYRO3, TERT, PTEN, HRAS, EPHA3, AXL, EGFR, HSP90B1, PLK1, MAP2K1, CDK6, CCND3

Column: cd-21-0094_table_s4_suppst4.xlsx-Table_S4-Fusion_5_gene_symbol; cd-21-0094_table_s4_suppst4.xlsx-Table_S4-Fusion_5_gene_symbol_1; cd-21-0094_table_s4_suppst4.xlsx-Table_S4-Reference_sequence_Ensembl
Caption: Click here for additional data file
Genes (11): EBF1, DGKI, FGFR3, PTPRZ1, KIRREL1, BABAM2, BRD4, TFG, EML4, ETV6, SQSTM1

Column: cd-21-0094_table_s4_suppst4.xlsx-Table_S4-Fusion_3_gene_symbol; cd-21-0094_table_s4_suppst4.xlsx-Table_S4-Fusion_3_gene_symbol_1; cd-21-0094_table_s4_suppst4.xlsx-Table_S4-Reference_sequence_Ensembl_1
Caption: Click here for additional data file
Genes (8): MET, PDGFRB, TACC3, NUTM1, NTRK3, NTRK1, ROS1, ALK

Column: cd-21-0094_table_s7_suppst7.xlsx-Table_7a-Unnamed_3
Caption: Click here for additional data file
Genes (19): ALK, NF1, CDKN1B, MSH6, DICER1, TP53, SMARCA4, BRCA1, SLX4, SDHA, PMS2, BRCA2, CHEK2, RB1, SDHB, ATM, LZTR1, SMARCB1, PALB2

Column: cd-21-0094_table_s7_suppst7.xlsx-Table_7b-Supplementary_Table_S7b_List_of_known_CPS_genes
Caption: Click here for additional data file
Genes (144): SDHD, CYLD, CBL, HMBS, MEN1, SDHC, COL7A1, CDKN1C, KIT, SDHA, SMAD4, SMARCE1, TP53, MITF, VHL, SDHB, RECQL4, FAH, BLM, EGFR, TFAP2A, KRAS, TSC1, FGFR3, NHP2, XPC, GBA1, EXT2, MAP2K1, CDH1, SUFU, NTRK1, WRN, RHBDF2, FMR1, PAX5, NSD1, RET, CREBBP, ELANE, FANCD2, AXIN2, DHCR7, DKC1, TERT, SMARCB1, FANCL, MET, APC, XPA, NBN, RAD51D, SH2D1A, WAS, ATM, PTPN11, PRSS1, SETBP1, SDHAF2, DDB2, BRCA1, SMARCA2, FANCM, BMPR1A, DIS3L2, FANCE, FGFR2, MSH6, BAP1, NF1, EP300, CDK4, NF2, HFE, RAD50, CDKN2A, SRY, FANCC, SMARCA4, PDGFRA, PTCH1, LZTR1, RB1, CEBPA, BUB1B, WT1, ABCB11, UROD, FANCG, SHOC2, CDC73, GJB2, EXT1, PTEN, XRCC3, FANCA, PMS2, MSH2, SBDS, SLC25A13, TMEM127, CHEK2, EPCAM, L2HGDH, PHOX2B, FH, GPC3, MLH1, TGFBR1, ALK, PRKAR1A, MUTYH, DICER1, ERCC2, ERCC5, FLCN, MTAP, ITK, TSC2, GLI3, DOCK8, ERCC3, FANCI, GNAS, SOS1, RUNX1, NOP10, NRAS, FANCF, ERCC1, STAT3, RAF1, HRAS, MAX, MAP2K2, SH2B3, CDKN1B, BRAF, POLE, POLD1, POLH, SERPINA1, GATA2, STK11
